Source: Rummagene, which extracts columns of genes from supplementary tables. Genes are given as human symbols even where the study used another organism, and not in the table's order.

Genes (8): C12orf57, C2, C3, C4A, C5, C6, C7, C9
Column: 41598_2019_Article_51807.nxml--Symbol; 41598_2019_Article_51807.nxml--symbol
Caption: in a fractured-vuggy carbonate reservoir are used to evaluate the adaptability of CWHP. Table **4**  Value of influential factors to targeted producers and relevant evaluation resultsAC1C2C3C4C5C6C7C8C9C10C11Grey relational gradeEvaluation result

Paper: PMC6811583
